Paper: PMC11176186
Gene lists read by software from the paper's tables and supplementary files (Rummagene). Names were converted to human gene symbols, whatever the organism studied; row order is not kept.

Column: 41467_2024_49376_MOESM4_ESM.xlsx-Sheet1-Unnamed_1
Genes (40): AFG3L2 ANKRD12 ANKRD62 APCDD1 CEP76 CHMP1B CIDEA CLVS2 FABP7 FAM184A GJA1 GNAL HSF2 IMPA2 MAN1A1 MPPE1 MTCL1 NAPG NDUFV2 NKAIN2 PIEZO2 PKIB PPP4R1 PRELID3A PSMG2 PTPN2 PTPRM RAB12 RAB31 RALBP1 SERINC1 SLC35G4 SMPDL3A SPIRE1 TBC1D32 TRDN TUBB6 TWSG1 TXNDC2 VAPA

Column: 41467_2024_49376_MOESM8_ESM.xlsx-Supplementary_Fig_8-Supplementary_Fig_8
Genes (12): APCDD1 FABP7 GJA1 HSF2 NAPG PIEZO2 PKIB RAB31 SERINC1 TBC1D32 TXNDC2 VAPA
